Gene lists read by software from the paper's tables and supplementary files (Rummagene). Names were converted to human gene symbols, whatever the organism studied; row order is not kept.

Genes (11): PTEN, FGF2, IL6, IGF1, SATB2, ETS2, WNT10B, VHL, RECK, GALNT7, ROCK2
Column: fonc-06-00003.nxml--Cancer_type
Caption: been identified in different stromal cells of the tumor microenvironment as illustrated in Figure **1**  List of miRNAs in various tumor stromal cellsOvarianSATB2WNT10BFGF2ETS2PTENFli-1, TCF12IL-6RECKHepatocellular carcinomaROCK2M-CSFGALNT7NK cellsIGF1VHL

Paper: PMC4717414
